Source: Rummagene, which extracts columns of genes from supplementary tables. Genes are given as human symbols even where the study used another organism, and not in the table's order.

Genes (30): LCN2 MMP1 LAMA3 IL1A ITGB6 ITGA5 PXN COL7A1 LAMB3 VEGFC CXCL8 COL17A1 LAMC2 SNAI2 TGFB1 MMP3 ITGA3 SERPINB2 COL4A5 SERPINE1 MMP13 CAV1 PLAUR IL1B NT5E SPP1 PLOD1 PLAU CLDN4 MET
Column: DataSheet_1.docx-0-Rank_Methods_in_CytoHubba
Caption: The methodological workflow of the current study is illustrated in **Supplementary Figure S1**  Click here for additional data file

Genes (30): MMP1 CAV1 SERPINB2 COL4A5 ITGB6 IL1B SERPINE1 NT5E COL7A1 MMP13 MMP3 ITGA5 PXN PLAU LAMC2 LCN2 LAMB3 TGFB1 ITGA3 SNAI2 COL17A1 SPP1 VEGFC PLAUR CXCL8 LAMA3 IL1A MET IL1RN MMP10
Column: DataSheet_1.docx-0-Rank_Methods_in_CytoHubba_1
Caption: The methodological workflow of the current study is illustrated in **Supplementary Figure S1**  Click here for additional data file

Genes (31): ITGA3 CXCL8 SPP1 COL17A1 MMP3 IL1B IL1A PLOD2 VEGFC MCC PLAUR PLOD3 P3H2 LCN2 IL1RN TGFB1 P4HA1 MMP13 PLAU COL4A5 MMP10 MMP1 COL4A6 PLOD1 COL16A1 SERPINB2 SERPINH1 COL7A1 ITGA5 SERPINE1 P4HA2
Column: DataSheet_1.docx-0-Rank_Methods_in_CytoHubba_2
Caption: The methodological workflow of the current study is illustrated in **Supplementary Figure S1**  Click here for additional data file

Genes (30): MMP3 PXN ITGA5 COL4A6 IL1A VEGFC LAMC2 SNAI2 TGFB1 CAV1 PLAU LAMA3 CXCL8 COL7A1 MET ITGB6 SPP1 COL4A5 MMP1 LAMB3 SERPINB2 COL16A1 ITGA3 LCN2 IL1B COL17A1 PLAUR NT5E MMP13 SERPINE1
Column: DataSheet_1.docx-0-Rank_Methods_in_CytoHubba_3
Caption: The methodological workflow of the current study is illustrated in **Supplementary Figure S1**  Click here for additional data file

Paper: PMC9679011
